Gene lists read by software from the paper's tables and supplementary files (Rummagene). Names were converted to human gene symbols, whatever the organism studied; row order is not kept.

Genes (260): ABCA13, ADAM28, ADGRE3, ADGRG7, ADORA2A, AFF3, AGAP2, AGTR1, AHCYL2, AIM2, ALOX5AP, AMPD3, ANKRD44, ANKRD66, ANO2, APBB1IP, APOBEC3A, ARHGAP15, ARHGAP25, ARHGAP9, ARL5C, ATP8B4, BCL2L10, BMF, BTLA, C16orf54, C5AR2, CALML4, CAMP, CASP10, CASP8, CCDC88B, CCL24, CCL25, CCL3, CCM2, CD101, CD22, CD28, CD300LB, CD300LF, CD37, CD53, CD6, CD79B, CDH17, CEBPE, CEP85L, CIITA, CIMIP4, CITED4, CNDP2, CNR2, COL12A1, CORO1A, CPA3, CPM, CSF2, CSF3, CST7, CTSZ, CUX2, CXCR1, CXCR2, CYBC1, CYFIP2, CYTH4, CYTIP, DCTN2, DENND2D, DMBT1, DNASE2, DPEP2, DZIP3, E2F6, ELMO1, EPSTI1, ERG, ERLN, ERP27, EVI2A, EVL, FABP5, FAM78A, FCMR, FCRL1, FCRLB, FERMT3, FFAR2, FGD2, FKBP2, FYB1, FYN, GBP4, GCKR, GCSAML, GGT1, GJB2, GJB6, GNAI2, GPR85, GREB1, GRIK4, GZMA, HAVCR2, HELZ2, HK2, HK3, HLA-DMA, HLA-DMB, HOXD3, ICAM3, IFT38, IGLL1, IL12RB1, IL1B, IL1RN, IL2RA, IL36A, IPCEF1, IRF5, ITGA2B, ITGAL, ITGAM, JAML, KAZN, KCNN3, KL, KLHL6, KRT15, KRT6A, KSR1, LAIR1, LAPTM5, LCP1, LCP2, LGALS9, LGALS9C, LPO, LSP1, LTBP1, LYPD8, LYSET, MAFG, MAP1LC3B2, MCEMP1, MCF2L, MFAP2, MGAT1, MGAT5B, MPEG1, MS4A7, MTMR7, MYO1G, NADK, NBEAL2, NCF2, NCF4, NCKAP1L, NCOR2, NEDD9, NLRC3, NLRP3, NOD2, NR3C1, NT5C3A, OR8B12, OSM, P2RY11, P2RY14, P2RY6, PCED1B, PDLIM2, PHLDB2, PI3, PIK3CG, PKN1, PLCB2, PLIN5, PLN, PRR5L, PRSS57, PSMB8, PSTPIP1, PTPN22, PTPN6, PTPN7, PTPRE, RAB17, RAB19, RAB30, RALGDS, RASAL3, RASSF1, RASSF2, RBP7, RFFL, RFT1, RIPOR2, RNASE3, RNF166, RNF19A, RTP4, S100A12, S100A8, S100A9, SCML4, SCOC, SEMA6B, SGPP2, SH2B2, SH2D2A, SHFL, SIRPB1, SIRPB2, SLA, SLAMF1, SLAMF6, SLC22A4, SLC22A8, SLC25A20, SLC67A1, SNX20, SOAT2, SP140L, SPATA31G1, SPATC1, SPN, SPRR2F, ST6GALNAC1, STBD1, STPG4, SYK, SYTL1, TBC1D10C, TCN1, TGM5, TMC6, TMEM92, TNFRSF10D, TNFSF14, TNFSF8, TNIP3, TRAF3IP2, TRAF3IP3, TREM1, TREM2, TREML2, TRIM15, TRIM40, TRPC4AP, TSPAN32, TSPOAP1, TXNDC11, UPF2, VAMP8, WDFY4, WIPF1, WNT5B, ZBP1
Column: 13148_2018_541_MOESM4_ESM.xlsx-Hypomethylated-Gene_Name
Caption: downstream gene regulation. Approximately 29% (N = 1168) of the DMPs were overlapped with 76**4**  Total list of differentially methylated promoters. Hypo- and hypermethylated promoters are presented in two sheets. (XLSX 86 kb)

Genes (379): ABCA8, ABR, ABTB3, ACACA, ACOT11, ADA2, ADAMTS3, ADAMTSL4, ADD3, AGAP2, AGER, AHNAK2, AIRE, AJUBA, ALDH3A1, ALPK2, AMMECR1L, ANKRD9, APCDD1, ARHGAP45, ARHGAP9, ARHGEF25, ARHGEF3, ARID5B, ARL9, ASAH1, ASB3, ASPH, ATP6V0A4, BAIAP2, BCAR1, BEND3, BICRAL, BMERB1, BRF1, BTBD10, C10orf71, C1QTNF1, C1QTNF7, C1R, C1S, C1orf52, C3orf62, CABCOCO1, CABLES1, CALD1, CALHM3, CAP2, CARD14, CASQ1, CAV3, CBLC, CBX5, CCDC106, CCDC136, CCDC28B, CCDC80, CCDC9, CCL27, CCN2, CCN4, CDCP2, CFAP45, CFAP73, CFB, CHRD, CHRM5, CIMIP2B, CIT, CLDN9, CLEC3A, CLTB, CLUH, CMYA5, CNGA4, CNOT12, CNTN4, COL18A1, CPEB1, CPT1C, CRYAB, CS, CSPG4, CTBP1, CX3CL1, CYB5R3, CYLD, CYTH1, DAPK2, DAPK3, DCN, DCT, DCTN1, DDR1, DENND1C, DGKD, DIXDC1, DMPK, DNHD1, DOCK9, DOP1B, DTNA, DUSP29, ECHDC1, EIF3G, EIF4G1, ELF3, ELSPBP1, EMP2, ENPEP, ESRRA, ETS1, EXPH5, FAAP20, FAM107A, FAM114A1, FAM131A, FAM180A, FASTK, FBXW7, FCGRT, FFAR4, FGF21, FHL2, FLACC1, FMNL1, FOLR1, FOXP2, FRK, FRY, FSCN2, FXYD1, GAB1, GALE, GALNT15, GALP, GARNL3, GAS2L1, GAS2L2, GBE1, GCNT2, GDF5, GEM, GJC2, GPER1, GPHA2, GPNMB, GPT, GRAMD1B, GSN, H3C6, HAS1, HEXIM1, HEYL, HHAT, HLA-DPB1, HOXA3, HPF1, HRCT1, HSD17B13, HSD3B7, HSPB3, HTR3A, HYAL1, IFFO1, IL11RA, IL18BP, IL1RN, IL22RA1, IL4I1, INPP5J, IQCN, ITIH4, KAZN, KCNAB3, KCNE4, KCP, KCTD12, KDM2B, KIAA0930, KIF13B, KIF25, KLF11, KLHL33, KLK1, KLK11, LACTB, LAMA4, LARGE2, LGALS8, LHFPL2, LIMCH1, LINGO3, LMNTD1, LMO4, LOXL1, LRRC73, LRRN4CL, LSP1, MAB21L3, MAFK, MAMSTR, MAP1B, MAP3K11, MAP3K6, MATN4, MBNL2, MCF2L, MFAP4, MFN2, MICAL1, MITF, MLF2, MMP14, MON1A, MPP4, MTA3, MTFR1L, MTMR11, MTSS1, MYADM, NCOR2, NDST1, NDUFB2, NDUFS2, NFATC1, NFE2L1, NINJ2, NNMT, NOLC1, NPTN, NR3C1, NRN1L, NUPR1, OLFML3, OTOF, PAQR6, PAQR7, PDE4D, PDIA5, PDK4, PDLIM4, PEBP4, PHACTR1, PHKG1, PHYHD1, PIK3R1, PITPNA, PLCB2, PLCD4, PLCH1, PLD6, PLEC, PLEKHG5, PLSCR4, PODNL1, POP7, PPFIBP2, PPP1R12C, PPP1R18, PPP2R1B, PPP2R3A, PPT2, PRELP, PRICKLE2, PRKAR1B, PRSS8, PSD4, PSORS1C1, PTGFRN, PTMS, PTPN21, RAI14, RAPGEF5, RASAL2, RAVER1, RDH5, RGS12, RGS14, RHBDL2, RILP, RIN2, RTKN, S100A13, S100A3, S100A5, SACK1G, SALL4, SCN2B, SCNM1, SDC4, SECTM1, SELENBP1, SEMA3B, SERPINB7, SGCA, SH2D3C, SH3PXD2A, SHANK3, SLA, SLC10A6, SLC13A3, SLC15A2, SLC16A4, SLC2A5, SLC38A7, SLC39A13, SLC39A2, SLC41A3, SLC43A3, SLC44A2, SLC61A1, SLC7A8, SLITRK6, SLURP1, SMAD3, SMAD6, SMARCB1, SMC6, SMIM35, SMIM5, SNX33, SOD3, SORBS2, SPMAP2, SPON2, SSH1, SSTR3, ST7, STAB1, SUSD2, SYNE1, SYNGR1, SYNPO, TAGLN, TAOK3, TAPBP, TBC1D1, TBC1D24, TEDC1, TEKTL1, TEX26, TGFB1I1, TIMM13, TIMP4, TJAP1, TMEM120A, TMEM212, TMEM95, TNS1, TNS2, TNXB, TOGARAM2, TOM1, TPM4, TPST2, TRAK1, TRIM44, TRIM65, TRMT61A, TRPV6, TSPAN4, TSPO2, TSSK1B, UCN, ULK2, UTS2B, VARS2, VENTX, VGLL4, XAF1, ZBTB18, ZBTB47, ZCCHC14, ZNF106, ZNF205, ZNF513, ZNF790, ZNF844
Column: 13148_2018_541_MOESM4_ESM.xlsx-Hypermethylated-Gene_Name

Genes (521): AAK1, ABLIM1, ACER3, ACSF3, ACSL1, ACSS1, ADAM10, ADAMTS2, ADAMTS3, ADAMTS5, ADAMTSL3, ADARB2, ADGRE1, ADGRE3, ADGRV1, AFF3, AGPAT5, AIF1, AIPL1, ALK, ALOX12, ANAPC10, ANGPT4, ANK1, ANK2, ANKS1B, ANO6, ANTXR1, AOPEP, AP1M2, AP2A2, AQP8, ARAP1, ARF4, ARHGEF7, ARID1B, ARNT, ARRB2, ASCC2, ASIC2, ASPSCR1, ASXL2, ATP2B2, ATP8B4, ATXN1, AVPI1, BAHCC1, BAIAP2, BBC3, BCL6, BCL9L, BLCAP, BOK, BRD2, BRF1, BSPH1, BST2, C17orf75, C1QTNF8, C1orf174, C22orf31, C2CD2L, C4orf36, CA9, CABCOCO1, CAMTA1, CAPG, CAPZB, CARD11, CAV2, CBFA2T2, CCDC17, CCDC184, CCDC88B, CCL16, CCL25, CCN2, CCR6, CCSER1, CD28, CD300E, CD300LB, CD6, CD69, CD81, CD83, CDH17, CDK10, CDK6, CDKL2, CEACAM3, CFAP410, CFAP92, CHCHD6, CHLSN, CHST1, CIMAP2, CIT, CLDN20, CLNK, CLOCK, CMTM5, CNKSR1, CNTN1, COL17A1, CPA2, CPB2, CREB3L2, CRIP2, CRTC1, CRYL1, CSGALNACT1, CSNK2B, CSTPP1, CTSK, CUX1, CXXC5, CYB561D1, CYB5R3, CYP2W1, CYS1, DCK, DCLK1, DDAH1, DDAH2, DDR1, DGKA, DGKD, DIP2C, DNAH7, DNAH8, DNASE1L3, DNTTIP2, DOCK2, DPPA4, DUSP29, DYNLT4, EBF1, EBF2, ELAC1, ELK4, ELMO1, ELMO3, EMP1, EP400, EPHA1, EPHB1, EPHB2, EPHX2, EPM2A, EPS8L1, ERBB2, ERG, ESRRG, EXD3, FABP9, FAM193A, FAM219A, FAM234B, FAT3, FBXL4, FBXL5, FBXW10, FFAR2, FGD5, FGD6, FGF11, FGFR2, FGFR3, FKBP6, FMNL2, FNDC7, FNIP2, FRMD4A, FRMD8, FSTL1, FXYD3, FYN, GABBR1, GALNT18, GALNT2, GAS7, GCNT2, GFOD1, GIMAP7, GJB5, GNB1, GNG2, GNG7, GOT2, GPANK1, GPC6, GPR155, GSTA3, GSTZ1, GUCA2A, HDAC4, HDC, HIF3A, HIP1, HIPK2, HIVEP3, HLA-DRA, HOXB9, HOXC4, HPD, HPS3, HRH1, HS3ST3B1, HYAL2, IFFO1, IFI27, IGSF9B, IL17REL, IL19, IL1B, IL1RN, IL21, IL2RA, INO80, INPP5E, INSL5, INSR, IPCEF1, IQCE, IRGQ, ITGBL1, ITIH1, ITPK1, ITPR3, KARS1, KAT2A, KAT2B, KATNIP, KCNAB2, KCNE4, KCNS1, KCTD4, KDM4B, KIF13A, KLC1, KLHDC7B, KLHL21, KLHL25, KPRP, KRT23, KRT31, KRT80, LFNG, LHFPL2, LHPP, LIMD1, LMAN1, LMCD1, LMTK1, LOC728392, LRPAP1, LRRC1, LRRC74A, LSP1, LTBP1, LYRM4, MACF1, MALL, MAP3K5, MAP3K7CL, MAP3K9, MAP4K4, MAPK1, MAPK12, MARVELD1, MATN2, MEDAG, MEF2A, MEOX1, MEX3B, MFHAS1, MGAT4A, MGAT4B, MGAT4C, MLNR, MPPED2, MRC2, MS4A4A, MSRB3, MT3, MTFR1, MTMR11, MUC15, MUSTN1, MYLK, MYO18A, MYO1E, MYT1L, NCOR2, NCR1, NCS1, NFIX, NFU1, NID2, NINJ2, NKAPL, NOD2, NOL9, NOTCH4, NPEPPS, NR2F2, NR4A2, NREP, NUDT4, NUP210, NXN, ODAD4, OMA1, OSBPL5, OTOF, PALMD, PARD3, PARD3B, PARL, PAX9, PBXIP1, PCSK6, PDCD1, PDZRN3, PI3, PIGL, PIK3R2, PIK3R6, PINX1, PIP5K1A, PITPNM2, PLCH1, PLD3, PLEC, PLEKHB1, PLEKHM3, PLSCR4, PLVAP, PNP, PODXL2, POLM, POMGNT1, POU2F2, PPARGC1A, PPP1R14A, PPP1R3B, PPP1R9B, PPP2R1B, PPP6R1, PRDM1, PRDM16, PRKCB, PRKCZ, PRRX2, PSMB7, PSMB9, PSMG3, PTPRG, PVR, QTMAN, RAB17, RABGGTA, RAD51B, RALGDS, RAP2A, RARG, RASD1, RASGEF1C, RASIP1, RASSF2, RASSF5, RBM33, RBM45, RBMS1, RECQL5, RERE, RETREG1, RFLNA, RGS2, RILP, RNF217, RPS6KA2, RPTOR, RRP12, RUNX2, S100A16, SAC3D1, SACS, SCGB2B2, SCN9A, SEMA4B, SEMA5B, SEPHS1, SETD1B, SH2D4B, SH2D7, SH3BP4, SH3TC2, SHANK2, SIK3, SIL1, SLC12A7, SLC17A3, SLC22A15, SLC39A11, SLC39A2, SLC43A3, SLC4A4, SLC66A2, SLC9A1, SLC9A3, SLC9A9, SLC9D1, SLMAP, SMAD5, SMG6, SMYD3, SNAI2, SNTB1, SORBS2, SORCS2, SOX15, SPATS2L, SPI1, SPIN1, SPIRE2, SPRED2, SPRR2A, SPTAN1, SRRT, SRSF10, SSBP3, SSU72, ST3GAL1, STK24, SUN1, SUSD2, SUSD6, SYNGAP1, SYNGR1, SYNJ2, SYNPO2L, SYT6, TACC2, TACR2, TBC1D10C, TBCD, TBX5, TCF7L2, TDRD10, TECPR2, TENT5B, TESPA1, TG, TGFBR1, TGFBR2, TH, TIMP2, TIPE2, TMCO5A, TMEFF2, TMEM108, TMEM116, TMEM131L, TMEM163, TMEM184B, TMEM212, TMEM242, TMEM45A, TMOD1, TMTC1, TNFSF8, TNRC6A, TNS3, TNXB, TP53AIP1, TPST2, TRAF5, TRAK1, TREM1, TRIM35, TRIM71, TRPV3, TSC22D2, TSSK1B, TTC7B, TTLL4, TTLL5, TTLL8, TTYH1, TUBA1B, UBXN6, UHRF1, VARS2, VGLL4, VNN1, VNN2, VSTM5, VTI1A, WDFY4, WDR1, WIPF1, WWOX, XKR4, XKR6, XPNPEP1, XRCC3, YARS2, YPEL2, ZBTB38, ZC3H12D, ZFP36L1, ZFP41, ZMYND19, ZNF274, ZNF415, ZNF423, ZNF513, ZNF772, ZRANB3
Column: 13148_2018_541_MOESM7_ESM.xlsx-Present_Unique-gene
Caption: that were uniquely differential in Munro’s microabscess present and absent groups, respectively (Additional file **7**)  List of unique and common differential probes obtained on classification of samples with and without Munro’s microabscess. (XLSX 544 kb)

Genes (32): ADAMTS17, AFAP1L2, CRYL1, DMTN, FZR1, HLA-DPA1, HLA-DPB1, HLA-E, IFI27, KIF3B, KRT32, KRT6B, LAMA5, LEMD2, MICAL2, MX1, MYO1E, PIM3, PLEKHA7, PMM2, PRICKLE2, PRKCH, PSORS1C1, RADIL, SAMD9, SLC23A2, SPINT2, STEAP3, TTC19, UNC5CL, USP12, VNN1
Column: 13148_2018_541_MOESM7_ESM.xlsx-Absent_Unique-gene

Genes (794): ABCA13, ABCA4, ABCA8, ABCC3, ABHD15, ABHD18, ABHD6, ABR, ACACA, ACOT11, ACOT7, ACOX2, ACTN4, ADAM28, ADD3, ADGRE3, ADGRV1, ADORA2A, AGAP2, AGER, AHDC1, AIM2, AIRE, AKAP1, AKAP13, ALOX5AP, ALPK2, ALPL, AMOTL1, AMOTL2, AMPD3, ANK2, ANKRD33B, ANKRD37, ANKRD50, ANKRD9, ANKS1A, ANO4, ANXA13, AP3S2, APBB1IP, APOL3, APPL2, ARHGAP23, ARHGAP25, ARHGAP45, ARHGAP9, ARHGDIB, ARHGEF2, ARHGEF3, ARID1A, ARID3A, ARL5C, ASB2, ASPH, ATF7IP, ATG16L2, ATG7, ATOH8, ATP11A, ATP2B2, ATPAF2, ATXN1, AUH, AUTS2, AXIN2, B4GALNT3, BABAM2, BAHCC1, BBS2, BCAR1, BCL2L10, BHLHE41, BICRAL, BIK, BMERB1, BMF, BRD3, BST2, BTBD19, C11orf21, C1QTNF1, C1orf52, C8orf58, CABCOCO1, CACNA2D3, CAMKK1, CAMP, CAPZB, CARD14, CARMIL2, CASP10, CASP8, CASQ1, CASZ1, CBX7, CCDC50, CCDC57, CCDC88B, CCDC88C, CCL27, CCM2, CCN1, CCN2, CCN4, CCND1, CCNJL, CCR5, CD101, CD28, CD2BP2, CD37, CD48, CD53, CD79B, CD82, CD9, CDC14A, CDC42BPB, CDC42EP2, CDC42EP4, CDH1, CDH13, CDH22, CDH23, CDKN1A, CDRT4, CEBPE, CENPB, CEP41, CEP85, CGN, CGNL1, CHRNA4, CHST1, CILK1, CIMIP2B, CIMIP4, CIT, CLCN7, CLDN4, CLEC2D, CLMN, CMIP, CMKLR1, CMSS1, CMYA5, CNBD2, CNGA4, CNN3, COBL, COG7, COL12A1, COL13A1, COL18A1, COL23A1, CORO2B, CPEB2, CPM, CPNE1, CREB3L1, CRY2, CS, CSF2, CSF3, CSGALNACT2, CSPG4, CSTPP1, CTTN, CUEDC1, CUX1, CX3CL1, CYB5R3, CYP2S1, CYP3A4, CYTH1, DAAM1, DAB2IP, DAPK2, DAPK3, DCBLD1, DCTN1, DCTN2, DDAH2, DEDD2, DEGS2, DENND1C, DENND2D, DGKD, DHRS3, DIP2B, DISP1, DIXDC1, DLGAP4, DMBT1, DNAAF5, DNM3, DOCK1, DOCK4, DOCK9, DOP1B, DPEP2, DPF3, DTX3, DUSP1, DUSP29, DYNC2I2, EAF1, ECE1, EDARADD, EDC3, EDNRA, EEIG1, EFHD2, EFS, EHD4, EHMT2, ELK3, ELL, ELN, EML6, EMX1, ENTPD6, EPHA2, EPHB1, EPSTI1, ERC1, ERG, ESYT2, ETS2, EXPH5, EXT1, FAM117A, FAM131A, FAM174A, FAM174B, FAM178B, FAM219A, FASTK, FBN1, FBRSL1, FBXO21, FCGRT, FCMR, FCRLB, FFAR2, FGD2, FHAD1, FHL2, FLACC1, FLNB, FMNL1, FMNL2, FNBP1, FOLR1, FOXK1, FOXL2NB, FOXN3, FOXP1, FRMD4A, FRMD8, FTO, FURIN, FXYD1, GAB1, GABARAP, GARNL3, GAS2L2, GATAD2B, GBP4, GCNT2, GCSAML, GGT1, GJB2, GJB6, GJC2, GLI2, GNG7, GNRH2, GPATCH2, GPHA2, GPNMB, GPSM3, GRAMD2B, GREB1, GRHL3, GRID1, GRIK4, GRK5, GSR, GUCY2D, HAVCR2, HDLBP, HECW1, HELZ, HEXIM1, HIF1A, HIP1, HK2, HLA-DMA, HLA-E, HNRNPF, HORMAD2, HOXC4, HSD17B2, HSD3B7, HSPA12A, HSPB2, HTRA1, IFFO1, IFFO2, IFT140, IFT38, IGF2BP1, IGF2BP2, IGF2R, IGFBP4, IKZF2, IL10RA, IL11RA, IL12RB1, IL17RE, IL18BP, IL1A, IL1RN, IL22RA1, IL22RA2, INAVA, INF2, INPP5J, INPP5K, IQCN, IQSEC1, IREB2, ITGA2B, ITGA5, ITGA6, ITGAL, ITGB2, JARID2, JDP2, JMJD1C, JOSD1, KANK2, KCNB1, KCNN3, KDM2B, KDM4B, KEL, KIAA0930, KIAA1549, KIF13B, KLHL21, KLK11, KRT32, KRT75, KSR1, LACTB, LAIR1, LAMA3, LAMA4, LAMP3, LAPTM5, LARP1, LASP1, LDB3, LDLRAD3, LDLRAP1, LGALS3, LGALS9C, LIMCH1, LIMD1, LIMK1, LIPN, LMNA, LMNB2, LMO4, LOC728392, LPCAT1, LRG1, LRP4, LRP5, LRP8, LRRN4CL, LSP1, LTBP2, LTBP3, LYSET, LZTS2, MAD1L1, MAEA, MAFF, MAFG, MAFK, MAGI3, MAML3, MAMSTR, MAN1C1, MAP1LC3B2, MAP3K11, MAP3K20, MAP3K5, MAP4K1, MAPK7, MAPKAP1, MAPRE3, MAST3, MATN4, MBP, MCF2L, MED1, MED13L, MED24, MEFV, MFAP2, MGAT1, MGAT4A, MICAL2, MIGA1, MITF, MLLT1, MMP14, MMP15, MOB3A, MPP4, MPZL3, MRPL14, MSI2, MTA1, MTA3, MTCL2, MTHFD1L, MTHFD2, MTSS1, MXRA7, MYH9, MYO10, MYO1F, MYO1G, MYT1L, NAGK, NBEAL2, NCF4, NCKAP5, NCOR2, NDRG1, NDUFS2, NEURL3, NFATC1, NFE2L1, NFIA, NHERF1, NHSL1, NIBAN1, NLRP3, NLRP7, NOP58, NOTCH1, NR3C1, NR4A3, NRG2, NRP2, NSL1, NSMCE1, NSUN7, NT5DC2, NTRK1, NUAK1, NUMA1, NUP153, NXN, OAZ2, ODAD4, ORMDL3, P2RY6, PADI2, PALLD, PAOX, PAQR6, PARD3B, PCGF2, PDE6A, PDIA5, PDLIM2, PFKFB4, PGD, PGLYRP4, PHACTR2, PHAF1, PHKG1, PHLDA3, PHLDB2, PHYHD1, PHYHIP, PI3, PIK3CD, PISD, PITPNM2, PKNOX2, PLCB2, PLCB3, PLCD3, PLD4, PLD6, PLEC, PLEK2, PLEKHA6, PLEKHG1, PLEKHG5, PLEKHH3, PLGRKT, PLXNA1, PLXNA2, PLXNB2, PNPLA1, PNPLA7, PPCDC, PPFIBP2, PPIL1, PPM1H, PPP1R1B, PPP2R1B, PPT2, PRAG1, PRKAR1B, PRKCA, PRKCZ, PRKN, PRRT3, PRSS36, PSD4, PSMB8, PSORS1C1, PSTPIP1, PTK6, PTMS, PTPN22, PTPN23, PTPRE, PTPRF, PTPRS, PXDC1, PXN, QSOX2, QTGAL, R3HDM4, RAB11FIP3, RAB17, RAB22A, RAB27A, RAB30, RAB34, RAB35, RAD51B, RALGDS, RAPGEF5, RARA, RARG, RASAL2, RASGRF1, RASSF2, RAVER1, RBM20, RBP1, RBP7, RCCD1, RDH5, RECQL5, RERE, RFFL, RFT1, RFX1, RFX2, RGMA, RGS14, RHBDF1, RHBDF2, RHBDL2, RILP, RIN2, RIN3, RNASE3, RNF121, RNF220, ROPN1L, RPTOR, RRBP1, RTN4RL1, RTP4, RUNX2, RYK, S100A13, S100A3, S100A7A, S100A8, S100A9, SAP30BP, SBNO2, SCHIP1, SCN4B, SCNM1, SCOC, SDK2, SELENBP1, SEMA3F, SERINC5, SERPINB1, SERPINB7, SERPINH1, SGK1, SGPL1, SH2D2A, SH3BP2, SH3PXD2A, SH3PXD2B, SH3RF1, SH3RF3, SHD, SHFL, SIK3, SIPA1L1, SIRPB1, SIX5, SKI, SLAMF1, SLC12A7, SLC16A5, SLC18A1, SLC1A2, SLC22A1, SLC22A5, SLC25A20, SLC29A1, SLC38A7, SLC39A14, SLC39A2, SLC41A1, SLC43A2, SLC43A3, SLC44A2, SLC61A1, SLC7A8, SLC9A1, SLC9A9, SLX4, SLX9, SMAD3, SMAD6, SMARCB1, SMCO4, SMG6, SNED1, SNX20, SNX29, SNX32, SORBS2, SORCS2, SOX6, SOX7, SP140L, SPATA31G1, SPATA33, SPI1, SPMAP2, SPN, SPRED2, SPRR2F, SPRYD3, SPTBN1, SPTBN2, SQOR, SSH1, ST3GAL2, ST3GAL6, ST6GALNAC1, ST7, STK17B, STK24, STK40, STRA6, SUCLG2, SUN1, SYN2, SYNE1, SYNGAP1, SYNJ2, SYT12, SYTL1, SYTL3, SZRD1, TACC2, TAOK3, TAP1, TBC1D1, TCP11L2, TEKTL1, TG, TGFB1, TGFB1I1, TGFBI, TGM6, THADA, THRA, TJAP1, TLE3, TLK1, TMC1, TMC6, TMC8, TMEM245, TMEM79, TMEM8B, TMEM92, TMPRSS4, TNFRSF8, TNFSF14, TNIP3, TNRC6B, TNRC6C, TNS1, TNS2, TNS3, TOGARAM2, TOM1L2, TOP1MT, TP73, TPD52L2, TPM1, TPM4, TPST2, TRAF3IP2, TRAF3IP3, TRAK1, TRAM2, TRANK1, TREM2, TRIB1, TRIM15, TRIM27, TRIM65, TRIP10, TROAP, TRPC4AP, TSPAN2, TSPAN4, TSPAN9, TSPO2, TSSK1B, TTC7A, TTYH3, TUBGCP2, TULP4, TXNDC11, UBAC2, UCN, ULK2, UPF2, UROC1, UTRN, VAMP8, VARS2, VENTX, VGLL4, VOPP1, VPS13D, VRK2, WARS1, WBP1L, WIPF1, WNT10A, WNT5A, WWTR1, XDH, XKR8, XRN1, YEATS2, YPEL2, ZBP1, ZBTB17, ZBTB18, ZC3H12A, ZDHHC14, ZEB2, ZFHX3, ZFYVE21, ZNF106, ZNF205, ZNF385A, ZNF487, ZNF547, ZNF609, ZNFX1, ZNRF1, ZSWIM1
Column: 13148_2018_541_MOESM7_ESM.xlsx-Common-gene

Genes (240): ABHD6, AFF1, AGAP1, AGER, AHCYL2, AHDC1, ALPK2, ALPL, ANKRD33B, ANO4, ANXA13, AP1M2, APPL2, ARAP1, ARC, ARHGEF2, ATP2A3, ATP2B2, ATXN1, AXIN2, BAHCC1, BBS2, BCAR1, BIK, BMP7, BRD3, BTBD19, C1QTNF1, CAMKK1, CASZ1, CBX7, CCDC28B, CCDC57, CD9, CDC42EP4, CGNL1, CIMIP2B, CKB, CLTB, CNNM4, CREB3L1, CSF3, CSPG4, CSTPP1, CTBP1, CTDSP1, CYP2S1, DAAM1, DDAH2, DHRS3, DIP2B, DLGAP4, DLK2, DTX3, DUSP1, DUSP29, EHMT2, ELF3, ELL, ELOVL7, ELSPBP1, ESRRA, ESYT2, ETS1, EXPH5, EXT2, FAM117A, FAM131A, FAM178B, FAM53A, FBN1, FCGRT, FHL2, FNDC3B, FRMD4A, FSCN2, GJC2, GOLIM4, GPHA2, GPT, HDAC4, HDLBP, HEBP1, HIP1, HLCS, HSD17B13, HSPA12A, HYAL1, ICAM2, IFFO1, IFT140, IGFBP4, INPP5K, INTS6, IP6K2, JDP2, JPH2, KANK2, KCNMA1, KDM2B, KDM4B, KLF13, KLK1, KLK11, KRT71, LAMA4, LAPTM5, LIMD1, LIMK1, LMNA, LNX1, LRP5, LRRC61, LYPD6B, LZTS2, MACF1, MBOAT1, MFAP2, MFHAS1, MIGA1, MTA1, MTA3, MTCL2, MTMR11, MXRA7, NAPA, NCOR2, NCS1, NDST1, NFIX, NIBAN1, NIN, NNMT, NT5DC2, NUAK1, NUMA1, NUP62, NXN, OGFOD3, OSBPL5, PAQR6, PCGF2, PDK2, PEBP4, PHKG1, PHLDB1, PHYHD1, PLXNA2, PLXNB2, PNKP, PPFIBP2, PPIL1, PPP1R14A, PPP1R18, PPP1R1B, PPT2, PRRT3, PSORS1C1, PTPN22, PTPN23, PWWP2B, RAB22A, RAD51B, RBM20, RCCD1, RDH5, RELT, RFX1, RFX2, RGMB, RGS14, RHBDF1, RILP, RNF121, RPTOR, RTN4RL1, S100A5, SDC4, SERPINB7, SGCA, SH3PXD2A, SH3RF1, SIPA1L1, SLC16A5, SLC20A2, SLC2A5, SLC38A10, SLC41A1, SLC5A10, SLC61A1, SLC9A1, SLCO4A1, SMAD6, SNX32, SNX8, SPTBN2, SSH1, ST3GAL2, STEAP2, STK40, SYNE1, SYNGAP1, SYNGR1, SYTL1, TADA2B, THADA, THRA, TIMP2, TJAP1, TMC1, TMEM212, TMEM245, TMEM79, TMPRSS4, TNS1, TNS2, TNXB, TOGARAM2, TOM1L2, TP53I11, TP73, TPM1, TPST2, TRIM44, TRIM65, TROAP, TSPAN9, TSPO2, TSSK1B, TTC38, TUFT1, UBE4B, UCN, UTRN, ZCCHC3, ZFYVE21, ZNF106, ZNF844, ZNFX1, ZNRF1
Column: 13148_2018_541_MOESM8_ESM.xlsx-Probes-Gene
Caption: in the psoriatic skin (P value ≤ 0.05 and │r ≥ 0.4) (Additional file **8**)  List of probes correlated with rete peg length. (XLSX 44 kb)

Genes (85): ACSS1, AFF3, ANKS1B, AQP8, ARFRP1, BBC3, BCL6, CA9, CD244, CEP350, CHD7, CLEC16A, COL18A1, COL6A3, CPB2, CPT1A, CRYL1, CTSK, DOCK2, EML1, EPHB2, ERCC6, ERICH1, FABP9, FGFBP1, FMNL3, FNBP1, FRMD4A, FXYD3, GPR21, GPSM2, GSTZ1, HDAC4, HDC, HLA-C, IL1R2, IL21, INSL5, KCNAB2, KCNS1, KLF12, LHFPL2, LMAN1, LPAR3, MAMDC2, MAP3K7CL, MET, MFHAS1, MGAT4C, MTFR1, MYO1E, NINJ1, ODAD2, OTULIN, PHYHD1, PIP4K2A, PLA2G4D, PTPN3, QSOX1, RAI14, RASSF2, RETREG1, RNF217, RPS6KA2, RUNX3, SGMS1, SLC8A1, SLCO3A1, SPATS2L, SPIN1, STAU2, SUSD6, SVIL, TERT, TIAM2, TIPE3, TRIM27, TRIM39, TRPV3, TSC22D2, TTLL5, TUBA1B, WDR82, WFDC1, XKR4
Column: 13148_2018_541_MOESM10_ESM.xlsx-Present_Unique-gene
Caption: while only 25 DMPs were unique in the group without Kogoj’s abscess (Additional file **10**)  List of unique and common differential probes obtained on classification of samples with and without Kogoj’s microabscess. (XLSX 672 kb)

Genes (17): ADARB2, ALOX5AP, APOA5, ARID3A, ASB2, BRD4, CLCN7, CMTM5, CXCR1, HERC3, HLA-DPA1, IFI27, MS4A7, TMCO4, TMEM8B, TRIO, WNT5A
Column: 13148_2018_541_MOESM10_ESM.xlsx-Absent_Unique-gene

Genes (1229): ABCA13, ABCA4, ABCA8, ABCC3, ABHD15, ABHD18, ABHD6, ABR, ABTB1, ABTB2, ABTB3, ACACA, ACOT11, ACOT7, ACOX2, ACSBG1, ACTMAP, ACTN4, ACY3, ADA2, ADAM28, ADAMTS2, ADD3, ADGRD1, ADGRE3, ADGRG7, ADGRV1, ADORA2A, AFF1, AFF3, AGAP2, AGAP3, AGER, AGO2, AGTR1, AHDC1, AHNAK2, AIM2, AIRE, AJUBA, AKAP1, AKAP13, ALDH1A3, ALDH3A1, ALDH7A1, ALOX5AP, ALPK2, ALPL, AMMECR1L, AMOTL1, AMOTL2, AMPD3, ANAPC7, ANK2, ANKMY1, ANKRD33B, ANKRD37, ANKRD50, ANKRD9, ANKS1A, ANO10, ANO2, ANO4, ANO6, ANXA13, AOPEP, AP3S2, APBB1IP, APCDD1, APOL3, APPL2, ARAP1, ARHGAP22, ARHGAP23, ARHGAP25, ARHGAP26, ARHGAP45, ARHGAP9, ARHGDIB, ARHGEF10, ARHGEF12, ARHGEF17, ARHGEF2, ARHGEF3, ARID1A, ARID5B, ARL5C, ARL9, ASB2, ASPH, ASPSCR1, ATF7IP, ATG16L2, ATG7, ATOH8, ATP11A, ATP2A3, ATP2B2, ATP6V0A4, ATPAF2, ATXN1, ATXN7, ATXN7L1, AUH, AUTS2, AXIN2, B4GALNT3, BABAM2, BAHCC1, BAIAP2, BBS2, BCAR1, BCL11B, BCL2L14, BEND3, BHLHE41, BICRAL, BMERB1, BMF, BOC, BOK, BOP1, BRD3, BRD4, BRI3, BRINP2, BST2, BTBD10, BTBD19, BTBD6, C11orf21, C11orf52, C16orf54, C1QTNF1, C1R, C1orf52, C2, C8orf58, CABCOCO1, CABLES1, CACNA1C, CACNA2D3, CALD1, CALHM1, CALM2, CAMK1D, CAMKK1, CAMP, CAPZB, CARD14, CARMIL2, CASP10, CASP8, CASQ1, CASZ1, CAV3, CAVIN3, CBFA2T3, CBX5, CBX7, CCDC106, CCDC136, CCDC50, CCDC57, CCDC88B, CCDC88C, CCDC9, CCHCR1, CCL27, CCM2, CCN1, CCN2, CCN4, CCND1, CCR5, CD101, CD28, CD2BP2, CD300LB, CD37, CD48, CD53, CD58, CD6, CD79B, CD82, CD9, CDC14A, CDC42BPB, CDC42EP2, CDC42EP4, CDH1, CDH13, CDH17, CDH22, CDH23, CDKN1A, CDRT4, CEBPE, CELF2, CENPB, CEP41, CEP85, CERS6, CFAP45, CFAP73, CGN, CGNL1, CHRNA4, CHST1, CHST3, CILK1, CIMIP2B, CIMIP4, CIPC, CIT, CITED4, CKB, CLCN7, CLDN15, CLDN4, CLEC2D, CLEC3A, CLMN, CLNK, CMIP, CMKLR1, CMYA5, CNBD2, CNGA4, CNN3, CNNM4, CNOT12, CNR2, CNTN4, COBL, COG7, COL12A1, COL13A1, COL18A1, COL23A1, COL24A1, COL26A1, COL2A1, COL9A2, CORO1A, CORO2B, CPEB2, CPLX3, CPM, CPNE1, CPT1C, CREB3L1, CRTAC1, CRTAM, CRY2, CS, CSF2, CSF3, CSGALNACT2, CSPG4, CSRNP3, CST7, CSTPP1, CTBP1, CTTN, CUEDC1, CUX1, CX3CL1, CYB5R3, CYBC1, CYFIP2, CYP2S1, CYTH1, CYTIP, DAAM1, DAB2IP, DAP, DAPK2, DAPK3, DCBLD1, DCK, DCTN1, DCTN2, DDAH2, DDR1, DEDD2, DEF6, DEGS2, DENND1C, DENND2D, DGKD, DGKI, DHRS3, DIP2B, DISP1, DIXDC1, DLGAP4, DMBT1, DNAAF5, DNAH11, DNASE2, DNM3, DOCK1, DOCK2, DOCK4, DOCK9, DOP1B, DPEP2, DPF3, DRC4, DRGX, DTNA, DTX3, DUSP1, DUSP10, DUSP29, DYNC2I2, EAF1, ECE1, ECHDC1, EDARADD, EDC3, EDN1, EDNRA, EEIG1, EFHD2, EFS, EHBP1L1, EHD1, EHD4, EHMT2, ELAPOR2, ELK3, ELL, ELN, ELSPBP1, EML6, EMP2, EMX1, ENTPD6, EP400, EPHA2, EPHB1, EPSTI1, ERBB3, ERC1, ERG, ERGIC1, ERP27, ESRRA, ESYT2, ETS2, EVA1A, EVL, EXPH5, EXT1, EXT2, FAAP20, FAM107B, FAM114A1, FAM117A, FAM131A, FAM167A, FAM174A, FAM174B, FAM178B, FAM180A, FAM219A, FAM222A, FAM228A, FAM53A, FAM53B, FAP, FASTK, FBN1, FBRSL1, FBXO21, FBXO36, FBXW7, FCGRT, FCHO1, FCMR, FCRLB, FFAR2, FFAR4, FGD2, FGD6, FHAD1, FHL2, FKBP2, FLACC1, FLNB, FMNL1, FMNL2, FNBP1, FOLR1, FOXI2, FOXN3, FOXP1, FOXP2, FPR3, FRK, FRMD4A, FRMD8, FRY, FSCN2, FTO, FURIN, FXYD1, GAB1, GABARAP, GALNT15, GARNL3, GAS2L1, GAS2L2, GATA3, GATAD2B, GBE1, GBP4, GCNT2, GCSAML, GEM, GFI1, GFOD1, GFUS, GGT1, GIPC1, GJB2, GJB6, GJC2, GLI2, GLI3, GLIPR2, GMDS, GNAQ, GNG7, GNRH2, GPATCH2, GPER1, GPHA2, GPNMB, GPR156, GPSM3, GRAMD1B, GRAMD2B, GREB1, GRID1, GRIK4, GRK5, GRM3, GSN, GSTCD, GUCY2D, GZMA, H2AC21, H3C6, HABP4, HAS1, HAVCR2, HDAC4, HDLBP, HEBP1, HECW1, HELZ, HERC3, HEXIM1, HEYL, HHAT, HIF1A, HIP1, HIPK1, HIVEP3, HK1, HK2, HLA-DMA, HLA-DPA1, HLA-DPB1, HLA-E, HLF, HNRNPF, HORMAD2, HOXA3, HOXA4, HOXC4, HRCT1, HRH1, HSD17B2, HSD3B7, HSPA12A, HSPB2, HTR3A, HTRA1, ICAM2, IFFO1, IFFO2, IFT140, IGF2BP1, IGF2BP2, IGF2R, IGFBP4, IKZF2, IL10RA, IL11RA, IL12RB1, IL17RE, IL18BP, IL1A, IL1RN, IL22RA1, IL22RA2, INAVA, INF2, INHBA, INPP5A, INPP5J, INPP5K, INSR, INTS7, IQCN, IQSEC1, IREB2, IRF2BPL, ITGA2B, ITGA5, ITGA6, ITGAL, ITGAM, ITGB2, ITGB3, ITPKB, JAK3, JAML, JARID2, JDP2, JMJD1C, JOSD1, KANK2, KCNAB3, KCNK12, KCNN3, KCNN4, KCNQ4, KCTD12, KCTD5, KDM2B, KDM4B, KEL, KIAA0513, KIAA0930, KIAA1217, KIAA1549, KIF13B, KIF1B, KIRREL1, KIRREL3, KLF13, KLHL21, KLHL33, KLK11, KRT32, KRT71, KRT75, KSR1, LACTB, LAIR1, LAMA3, LAMA4, LAMC2, LAMP3, LAPTM5, LARGE2, LARP1, LASP1, LCP2, LDB3, LDLRAD3, LDLRAP1, LGALS3, LGALS9C, LHFPL2, LIMCH1, LIMD1, LIMK1, LIPN, LMNA, LMNB2, LMNTD1, LMO2, LMO4, LNX1, LOC728392, LOXL1, LPCAT1, LRFN1, LRG1, LRP4, LRP5, LRP8, LRRC25, LRRC32, LRRC73, LRRN4CL, LSP1, LTBP2, LTBP3, LTBP4, LUZP1, LYSET, LZTS2, MAD1L1, MAEA, MAFF, MAFG, MAFK, MAGI3, MAML3, MAMSTR, MAN1C1, MAP1B, MAP1LC3B2, MAP3K11, MAP3K20, MAP3K5, MAP3K6, MAP3K7CL, MAP4K1, MAP4K4, MAP7, MAPK7, MAPKAP1, MAPKBP1, MAPRE3, MARCO, MAST3, MATN4, MBNL2, MBP, MCF2L, MCPH1, MCU, MCUR1, MED1, MED13L, MED24, MEF2A, MEFV, MFAP2, MFHAS1, MFN2, MGAT1, MGAT4A, MGAT5, MGAT5B, MGMT, MICAL1, MICAL2, MIGA1, MKLN1, MLLT1, MMP15, MOB3A, MORN1, MPL, MPP4, MPRIP, MPZL3, MRPL14, MRPL58, MSI2, MTA1, MTA3, MTCL2, MTFR1L, MTHFD1L, MTHFD2, MTHFR, MTMR11, MTMR12, MTMR7, MTSS1, MXRA7, MYADM, MYH9, MYLK, MYO10, MYO1F, MYO1G, MYOF, MYT1L, NAGK, NAV1, NBEAL2, NCF2, NCF4, NCKAP5, NCOR2, NDRG1, NDST1, NDUFS2, NEDD9, NEK6, NEURL3, NFATC1, NFE2L1, NFIA, NFIC, NFIX, NFKBIE, NHERF1, NHSL1, NIBAN1, NINJ2, NLRP3, NLRP7, NMT1, NNMT, NOTCH1, NPEPPS, NPTN, NR1D1, NR3C1, NR4A3, NRG2, NRN1L, NRP2, NSL1, NSMCE1, NSUN7, NT5C3A, NT5DC2, NTNG2, NTRK1, NUAK1, NUMA1, NUP153, NUPR1, NXF1, NXN, OAZ2, ODAD4, ORMDL3, OSBPL5, OTOF, OVCH1, P2RY6, PADI2, PALLD, PAOX, PAQR6, PARD3B, PARN, PBXIP1, PCGF2, PDCD1LG2, PDE6A, PDIA5, PDK2, PDLIM2, PDLIM3, PDLIM4, PER2, PFDN1, PFKFB4, PFN2, PGD, PGLYRP4, PHACTR1, PHACTR2, PHAF1, PHC2, PHF12, PHKG1, PHLDA3, PHLDB2, PHPT1, PHYHD1, PHYHIP, PI3, PIK3CD, PIK3R6, PISD, PITPNM2, PKIG, PKN1, PLAC9, PLCB2, PLCB3, PLCD3, PLCD4, PLD4, PLD6, PLEC, PLEK2, PLEKHA4, PLEKHA6, PLEKHA7, PLEKHG1, PLEKHG5, PLEKHG7, PLEKHH3, PLGRKT, PLN, PLXNA1, PLXNA2, PLXNB2, PLXND1, PMEPA1, PNKP, PNPLA1, PNPLA7, PODNL1, POLE, POP7, PPAN-P2RY11, PPCDC, PPFIA1, PPFIA3, PPFIBP2, PPIL1, PPM1F, PPM1H, PPP1R12C, PPP1R14A, PPP1R18, PPP1R1B, PPP2R1B, PPT2, PRAG1, PRDM16, PRELP, PRICKLE1, PRKAR1B, PRKCA, PRKCB, PRKCE, PRKCZ, PRKN, PRR5L, PRRT3, PRSS36, PRSS8, PSD4, PSMB8, PSORS1C1, PSTPIP1, PTGFRN, PTK6, PTMS, PTPN21, PTPN22, PTPN23, PTPN6, PTPRE, PTPRF, PTPRS, PTPRU, PWWP2B, PXDC1, PXN, QSOX2, QTGAL, R3HDM4, RAB11FIP3, RAB17, RAB19, RAB22A, RAB27A, RAB30, RAB34, RAB35, RACK1, RAD51B, RALGDS, RALY, RAP1GAP2, RAPGEF1, RAPGEF5, RARA, RARG, RARRES2, RASAL2, RASAL3, RASGRF1, RASSF2, RASSF5, RAVER1, RBFOX1, RBM20, RBM33, RBP1, RBP7, RCCD1, RCSD1, RDH5, RECQL5, RERE, RETREG1, RFFL, RFT1, RFTN1, RFX1, RFX2, RGCC, RGMA, RGMB, RGS14, RGS6, RHBDF1, RHBDF2, RHBDL2, RHOB, RHOF, RHOH, RILP, RIN2, RIN3, RNASE3, RND3, RNF121, RNF166, RNF220, RNLS, ROPN1L, RPTOR, RRBP1, RTEL1, RTKN, RTN3, RTN4RL1, RTP4, RUNX2, RUSC1, RYBP, RYK, S100A13, S100A2, S100A3, S100A7A, S100A8, S100A9, SAP30BP, SASH1, SBNO2, SCHIP1, SCML4, SCN4B, SCNM1, SCOC, SDK1, SDK2, SEC14L1, SECTM1, SELENBP1, SEMA3F, SERINC5, SERPINB1, SERPINB7, SERPINH1, SGK1, SGPL1, SH2D2A, SH2D3C, SH2D6, SH3BP2, SH3BP4, SH3PXD2A, SH3PXD2B, SH3RF1, SH3RF3, SHANK3, SHD, SIAH3, SIK3, SINHCAF, SIPA1L1, SIRPB1, SIX5, SKAP1, SKI, SLAMF1, SLC10A6, SLC12A7, SLC15A2, SLC16A5, SLC18A1, SLC1A2, SLC22A1, SLC22A3, SLC22A5, SLC25A20, SLC29A1, SLC35F6, SLC38A7, SLC39A14, SLC39A2, SLC41A1, SLC43A2, SLC43A3, SLC44A2, SLC4A4, SLC61A1, SLC6A6, SLC7A8, SLC9A1, SLC9A9, SLCO4A1, SLITRK6, SLX4, SLX9, SMAD3, SMAD6, SMARCB1, SMCO4, SMG6, SMURF1, SNED1, SNX10, SNX20, SNX29, SNX33, SNX8, SOD3, SORBS2, SORCS2, SOX6, SOX7, SP140L, SPATA31G1, SPECC1, SPI1, SPMAP2, SPN, SPRED2, SPRR2F, SPRYD3, SPTBN1, SPTBN2, SQOR, SRGAP1, SRGAP3, SRGN, SSH1, ST3GAL2, ST3GAL6, ST6GALNAC1, ST7, STBD1, STK16, STK17B, STK24, STK40, STOX2, STRA6, STRIP1, STX1A, STYXL1, SUCLG1, SUCLG2, SUN1, SUSD2, SYK, SYN2, SYNE1, SYNE3, SYNGAP1, SYNJ2, SYNPO, SYT12, SYTL1, SYTL3, SZRD1, TACC2, TADA2B, TADA3, TAOK3, TAP1, TBC1D1, TBC1D14, TBC1D24, TBCD, TCEA2, TCEA3, TCERG1L, TCF7L2, TCN1, TCP11L2, TEF, TEKTL1, TG, TGFB1, TGFB1I1, TGFB3, TGFBI, TGFBR3, TGM5, TGM6, THADA, THBS1, THOC6, THRA, TIMP2, TJAP1, TK2, TLCD3A, TLE3, TLK1, TMC1, TMC6, TMEM120A, TMEM212, TMEM245, TMEM250, TMEM79, TMEM9, TMEM92, TMEM95, TMPRSS4, TNFRSF8, TNFSF12, TNFSF14, TNIP3, TNRC6B, TNRC6C, TNS1, TNS2, TNS3, TOGARAM2, TOM1L2, TOP1MT, TP53RK, TP73, TPD52L2, TPM1, TPM4, TPST2, TRAF3IP2, TRAF3IP3, TRAF5, TRAK1, TRAM2, TRANK1, TREM2, TRIB1, TRIM10, TRIM13, TRIM15, TRIM27, TRIM35, TRIM65, TRIP10, TRMT61A, TROAP, TRPC4AP, TSNARE1, TSPAN2, TSPAN4, TSPAN9, TSSK1B, TTC22, TTC7A, TTC7B, TTYH3, TUBGCP2, TUFT1, TXNDC11, UBAC2, UBE2O, UCN, ULK2, UPF2, UROC1, USP4, USP46, UTRN, UTS2B, VAMP8, VARS2, VASH2, VASN, VENTX, VGLL4, VOPP1, VPS13D, VRK2, VSNL1, VTI1A, WARS1, WBP1L, WDR64, WIPF1, WNT10A, WNT5A, WT1, WWC2, WWTR1, XDH, XKR8, XRN1, YEATS2, YPEL2, ZBP1, ZBTB17, ZBTB18, ZC3H12A, ZC3H3, ZDHHC14, ZEB2, ZFHX3, ZFP36L1, ZFPM1, ZFYVE21, ZMIZ1, ZNF106, ZNF205, ZNF239, ZNF385A, ZNF487, ZNF513, ZNF532, ZNF547, ZNF605, ZNF609, ZNF704, ZNF710, ZNF718, ZNFX1, ZNRF1, ZSWIM1
Column: 13148_2018_541_MOESM10_ESM.xlsx-Common_Differential-gene

Paper: PMC6085681 (part 1 of 3)
